Paper: PMC5985527
Source: Rummagene, which extracts columns of genes from supplementary tables. Genes are given as human symbols even where the study used another organism, and not in the table's order.

Column: v1.xml-Table_1-Gene
Genes (17): HNRNPA0 HNRNPA1 HNRNPA2B1 HNRNPD HNRNPH3 HNRNPM IMP3 LSM2 LSM5 PNISR SF3B1 SRSF1 SRSF11 SRSF2 SRSF7 SUGP2 U2AF2

Column: v1.xml-Table_2-Gene
Genes (16): HNRNPA0 HNRNPA1 HNRNPA2B1 HNRNPD HNRNPH3 HNRNPM IMP3 LSM2 LSM5 SF3B1 SRSF1 SRSF11 SRSF2 SRSF7 SUGP2 U2AF2
